Source: Rummagene, which extracts columns of genes from supplementary tables. Genes are given as human symbols even where the study used another organism, and not in the table's order.

Genes (15): PRDX3, RPE65, BEST1, MT-ND4, GPX1, NFE2L2, CFH, C3, PINK1, LDHA, CAT, MT-ATP6, OPA1, SLC2A1, PPARGC1A
Column: 41598_2020_Article_67292.nxml--gene_name
Caption: Cell pellets were collected at the indicated time points and were resolved in **1**  List of qPCR primersND4COX4ATP6OPA1PINK1PARKINDRP1LDHASLC2A1PPARGC1ANFE2L2PRDX3CATGPX1BEST1RPE65PRPLOC3CFH

Paper: PMC7316856
